Paper: PMC13645755
Gene lists read by software from the paper's tables and supplementary files (Rummagene). Names were converted to human gene symbols, whatever the organism studied; row order is not kept.

Column: 41467_2026_76570_MOESM1_ESM.pdf-1-Antibody
Genes (19): CD244 CD27 CCR7 FAS TOX ID2 HAVCR2 CD28 CXCR3 CD38 PRDM1 ENTPD1 SELL IKZF2 IL7R IRF4 LAG3 KLRG1 HNF1A
